Source: Rummagene, which extracts columns of genes from supplementary tables. Genes are given as human symbols even where the study used another organism, and not in the table's order.

Genes (1507): AAR2 ABCC3 ABCC9 ABCD3 ABHD8 ABI3BP ACAD11 ACAP2 ACAT1 ACBD3 ACER3 ACOX2 ACSL4 ACTC1 ACTR2 ACTR3 ACVRL1 ADAM15 ADAMTS14 ADAMTS8 ADAMTSL1 ADCY7 ADK ADM2 ADORA2B ADPRS ADSS2 AFF1 AFF4 AGGF1 AGTPBP1 AGTR1 AHNAK AIDA AIP AKAP11 AKR1C1 AKR1C2 AKR1E2 AKT3 ALCAM ALDOC ALG11 ALG5 ALG8 ALPK2 ALPL AMPH ANAPC4 ANGPT1 ANGPTL2 ANKMY2 ANKRD1 ANKRD17 ANKRD36B ANKRD42 ANKRD50 ANLN ANO6 ANP32E ANPEP ANTXR2 ANXA3 AOX1 AP1G1 AP1S3 AP3B1 AP3M1 AP4E1 AP5M1 API5 APOBEC3G APPBP2 AQP1 AQP3 ARAP3 ARFGEF1 ARFIP1 ARHGAP11A ARHGAP18 ARHGAP24 ARHGEF9 ARID4B ARL1 ARL6IP1 ARL8B ARMC6 ARMCX3 ARPP19 ARRB1 ARRB2 ARSB ARSI ARSJ ARSK ARSL ASAH1 ASAP2 ASCC3 ASH1L ASNSD1 ASPH ASS1 ATAD1 ATAD2 ATF2 ATG12 ATG2B ATG4A ATL1 ATM ATP10D ATP11B ATP11C ATP13A3 ATP1A2 ATP2B4 ATP2C1 ATP5F1D ATP6V1C1 ATP6V1D ATP8B1 ATR ATXN1 ATXN7 B3GNT2 BACE2 BACH1 BAZ1A BBS7 BBX BCAP29 BCAT1 BCKDHA BCKDHB BCL3 BCLAF1 BDNF BHLHE40 BIN1 BIRC2 BIRC6 BIVM BLOC1S6 BLZF1 BMP4 BMPR1A BMPR2 BNIP2 BNIP3L BOK BPGM BRD10 BST1 BTBD10 BTBD6 BTG2 BUB3 BZW1 C1QTNF1 C3orf18 C5orf22 C5orf24 CA9 CABYR CACNG4 CALB2 CALD1 CALHM5 CALM1 CAMK2D CAP2 CAPG CAPRIN2 CARNMT1 CAST CAV1 CAV2 CCBE1 CCDC3 CCDC43 CCDC47 CCDC8 CCDC97 CCN4 CCND2 CCNT2 CCSER2 CCT6A CD163L1 CD164 CD4 CD46 CD47 CD59 CD74 CDA CDC27 CDC40 CDC42BPA CDC42SE2 CDC50A CDCP1 CDH2 CDH4 CDH6 CDIP1 CDK19 CDK20 CDK6 CEBPD CEMIP2 CEND1 CEP170 CEP350 CEP55 CERS4 CERT1 CGGBP1 CHAC1 CHI3L1 CHRM2 CHUK CHURC1 CIB2 CKAP5 CKB CLCA2 CLCN3 CLDN1 CLDN11 CLDN12 CLDND1 CLEC14A CLIC4 CLINT1 CLIP1 CLTC CMKLR2 CMPK1 CMTM6 CNEP1R1 CNIH3 CNOT7 CNST CNTN3 COBLL1 COG3 COG6 COL15A1 COL4A6 COL5A2 COMMD4 COPB1 COPB2 COQ10A COQ10B CORO1A CORO2B COX7A1 CPD CPE CPEB1 CPEB2 CPSF4 CPXM1 CPZ CRISPLD2 CRK CROT CRYZ CSDC2 CSE1L CSGALNACT1 CSGALNACT2 CTNNAL1 CTR9 CTSF CTSH CTSZ CTTNBP2NL CYB561 CYB5R2 CYBA CYBRD1 CYGB CYLD CYP27A1 CYP2S1 CYP2U1 CYTL1 DAAM1 DAW1 DBNDD1 DCAF6 DCBLD2 DDAH1 DDAH2 DDIT4L DDX1 DDX21 DDX28 DDX3X DDX3Y DDX5 DDX50 DENND1B DENND2A DENND4A DENND4C DES DGLUCY DHRS3 DHX15 DHX29 DHX37 DHX57 DIAPH2 DIAPH3 DICER1 DIPK1B DIRAS1 DIXDC1 DKK1 DLX1 DMTF1 DMXL2 DNAH11 DNAJA1 DNAJB14 DNAJB4 DNAJB9 DNAJC10 DNAJC13 DNAJC15 DNAJC3 DNALI1 DNER DNM1L DNTTIP1 DOCK1 DOCK10 DOCK5 DOCK7 DOCK9 DOP1A DPP7 DPP8 DPYD DPYSL4 DSEL DSG2 DSN1 DSP DST DSTN DTX2 DTX3 DUSP23 DVL2 DYNC1I2 DYNC1LI1 DYNC1LI2 DYNC2I2 DYRK1B EBF1 ECHDC1 ECHDC3 ECSIT ECT2 EDIL3 EDNRB EEF1A1 EFHD1 EFNB3 EGR1 EHBP1 EIF2AK2 EIF2AK3 EIF2S1 EIF4A2 EIF4G3 ELAPOR2 ELOVL2 ELOVL6 ENPP2 EPB41L3 EPB41L4A EPG5 EPRS1 ERBB3 ERCC5 ERCC6 EREG ERLEC1 ERMP1 ETF1 ETFA ETNK2 ETV4 EVI5 EXOC1 EXOSC9 EYA2 FADS2 FAHD2A FAM107B FAM111A FAM114A2 FAM13B FAM177A1 FAM20B FAM217B FAM3C FAM50B FAM8A1 FAM91A1 FANCI FAP FAR2 FAS FAT4 FBN1 FBN2 FBXL5 FBXO2 FBXO27 FBXO3 FDXR FERMT2 FERRY3 FEZ1 FGD4 FGF2 FGF5 FGL2 FHIP2A FHL3 FHOD3 FIBP FKBP14 FKTN FLRT2 FLT1 FMN2 FMOD FN1 FN3K FNBP4 FNDC3A FNDC3B FOXP1 FOXQ1 FPGS FRMD3 FRMPD4 FSD1 FUOM FXR1 FYTTD1 FZD6 G3BP2 GAL GAL3ST4 GALK1 GALM GALNT1 GALNT15 GALNT18 GAREM2 GAS1 GAS7 GBGT1 GBP3 GBX2 GCC2 GDF15 GDF5 GDF6 GFPT2 GJA1 GJA5 GJC2 GLCCI1 GLMP GLRX GLS GMFG GMPR GNA13 GNAI3 GNB4 GNG12 GNL2 GNPTAB GOLGA8A GOLGA8B GOLGB1 GOLIM4 GOPC GPD1L GPD2 GPHRA GPR18 GPRC5A GPRC5B GPSM1 GPX7 GRAMD2B GRIA1 GRIK2 GRIK4 GRK3 GRK6 GYPC H1-10 H2AC6 H2AC7 H2AJ H2BC12 H2BC12L H2BC21 H3C4 H4C3 HACD2 HAPSTR1 HAS2 HBE1 HBG2 HCFC1R1 HCFC2 HDHD3 HDHD5 HECA HECTD1 HELZ HEPH HERC1 HERC3 HERC4 HGF HILPDA HIPK3 HMBS HMGA2 HMGCS1 HMOX1 HNRNPH2 HNRNPH3 HOXA7 HOXB4 HPS5 HR HS1BP3 HS2ST1 HSD11B1 HSD17B6 HSD17B8 HSDL1 HSDL2 HSP90AA1 HSPA2 HTATSF1 HTRA3 IARS2 IBTK ICAM1 ICAM4 IER3 IFI35 IFIT2 IFIT3 IFITM1 IFNAR1 IFNGR1 IFT27 IGDCC4 IGF2BP3 IGFBP2 IL15RA IL32 IL4R IL6ST IMPA2 INA INHBA INMT INPP5J INTS9 INTU IP6K3 IPO5 IPO7 IQGAP1 IRAK4 ISYNA1 ITFG1 ITGA6 ITGB1 ITGBL1 ITPKB ITPRID2 ITPRIPL1 IVNS1ABP JCAD JUP KAT6A KATNAL1 KBTBD2 KCNAB1 KCNAB3 KCNF1 KCNG1 KCNK2 KCNN2 KCNQ5 KCTD16 KCTD20 KCTD3 KCTD9 KIAA1549L KIDINS220 KIF11 KIF17 KIF23 KIF2A KIF5B KIT KIZ KLF12 KLF9 KLHL2 KLHL42 KLHL7 KMT5B KPNA3 KPNA4 KRAS KRT14 KRT17 KRT34 L1CAM LAMA1 LAMA2 LAMB3 LAMC2 LANCL1 LARGE1 LARP4 LARS1 LEF1 LEPROT LGALS8 LGR4 LHX9 LIMA1 LIN7C LMCD1 LNPEP LNPK LONP1 LOXL4 LPCAT2 LPGAT1 LPIN3 LPP LRBA LRP11 LRP12 LRP4 LRP6 LRPPRC LRRC20 LRRC46 LRRFIP1 LRRN3 LSM14A LSM2 LTN1 LTV1 LUC7L3 MACF1 MACROD1 MACROH2A2 MAGI1 MAN1C1 MAN2A1 MAP1B MAP2K4 MAP3K20 MAP3K7 MAP4K4 MAP4K5 MAP6 MAPK12 MAPK13 MAPK6 MATR3 MBNL1 MCAT MCM8 MDM2 ME3 MED13 MED16 MED23 MET METAP2 METTL22 MFSD1 MGA MGARP MGMT MIGA1 MINDY2 MLLT3 MMAA MMP1 MMP17 MMP2 MMP23B MOB1B MOB4 MOCS1 MON2 MOSPD2 MPDZ MPEG1 MPG MPST MRFAP1L1 MRPL28 MRPS10 MRPS2 MSC MSH2 MSH3 MSH6 MSRB3 MSX2 MTARC1 MTFP1 MTIF2 MTM1 MTPN MTR MTREX MTX1 MTX3 MX1 MXRA5 MYBL1 MYCBP2 MYO1B MYO5A MYO9A MYOCD MYOF MYPN MYRF NAA25 NAA30 NANOS1 NAPG NARS1 NAT14 NAV3 NBEAL1 NBR1 NCBP1 NCEH1 NCKAP1 NCOA2 NCOA3 NCOA7 NDFIP2 NDN NDUFAF3 NDUFS8 NEDD4 NEDD4L NEFH NEK10 NEK7 NET1 NEXN NFAT5 NFATC1 NFE2L2 NFXL1 NGF NIN NIPA1 NIPAL2 NIPAL3 NIPBL NKTR NLE1 NLGN1 NLGN4Y NLRP10 NMNAT2 NNAT NOL8 NPEPL1 NPR3 NPRL3 NR1D2 NR1H3 NR2C2AP NR3C1 NRDC NRM NSD3 NSF NSG1 NSRP1 NT5C NT5DC1 NT5E NTN4 NTRK2 NUCKS1 NUDT15 NUDT22 NUFIP2 NUP107 NUP155 NUS1 NUSAP1 NXF3 OAT OCIAD2 OGA OLFML2A OLFML3 OPA1 OPHN1 OPTN OR51E2 OSBPL1A OSBPL9 OSGIN1 OSTM1 OTUD4 OXCT1 OXSR1 P2RX4 P3H2 P4HA1 PAFAH1B1 PALM PALS1 PAN3 PAPOLA PARD6G PARP12 PARVB PATZ1 PBLD PBRM1 PBX1 PCDH10 PCDH7 PCDHB14 PCDHB15 PCDHB16 PCDHB2 PCDHB8 PCDHB9 PCGF5 PCIF1 PCNX1 PCOLCE2 PCYOX1 PDCD1LG2 PDCD6IP PDE4DIP PDE5A PDE8A PDE9A PDLIM2 PDLIM5 PDS5A PEX13 PEX16 PFDN4 PGBD3 PGGT1B PGLS PGM3 PHACTR2 PHC3 PHF20 PHF20L1 PHGDH PHKB PHTF2 PICALM PICK1 PIDD1 PIGN PIGX PIK3C2A PIK3CA PIK3R1 PIKFYVE PIM1 PIM3 PJA2 PKD2 PKIB PKN1 PKN2 PKN3 PKNOX2 PLAGL1 PLCB1 PLCB4 PLCD1 PLEKHA1 PLEKHA7 PLEKHB1 PLEKHO1 PLOD2 PLPP2 PLPP7 PLS3 PLTP PML PNISR PNN PNPT1 PODXL POGLUT1 POGLUT3 POLD1 POLL POLR1H PPFIBP1 PPHLN1 PPM1B PPM1H PPP1CB PPP1R12A PPP1R13L PPP1R14A PPP1R3C PPP2CA PPP2R3B PPP2R5C PPP4R3B PRDX3 PREPL PRKAA1 PRKACB PRKAR1B PRKCI PRKDC PRNP PRP4K PRPF18 PRPF19 PRR5 PRRC2C PRSS23 PRUNE2 PSD PSG11 PSG2 PSG5 PSMB10 PSMC2 PSMD10 PSMD14 PSME4 PTGDR2 PTGDS PTGER2 PTK2 PTN PTP4A1 PTPN11 PTPN13 PTPN23 PTPRK PTPRU PTPRZ1 PUM2 PURA PYCARD QKI QPRT R3HCC1L RAB10 RAB11A RAB11FIP2 RAB18 RAB20 RAB21 RAB22A RAB23 RAB33A RAB3GAP1 RAB3GAP2 RAB5A RABEP1 RABGAP1 RABGAP1L RABGEF1 RABGGTB RAC2 RAC3 RAD17 RAD18 RAD23B RAI14 RAI2 RALGAPB RAN RANBP6 RAP1B RARS1 RASA1 RASL10B RASL11B RASSF4 RASSF8 RAVER2 RBBP6 RBIS RBM25 RBM38 RBM39 RBP1 RBPMS2 RC3H2 RCAN1 RCOR2 RDX RECK RECQL REEP2 REEP3 RELB RELCH RELN RFNG RFXANK RGCC RGPD5 RGS4 RGS5 RHBDF2 RHOQ RND3 RNF103 RNF141 RNF144B RNF146 RNF150 RNF166 RNF19A RNF20 RNF6 RNMT RO60 ROBO2 ROBO3 ROCK1 ROCK2 RP2 RPE RPRD1A RPS15 RPS6KA1 RPS6KA6 RPUSD3 RRAD RRM1 RRM2B RSF1 RSRC1 RSRP1 RSU1 RTN1 RUFY2 RUNDC3B RUVBL2 RWDD4 S100A4 SACK1H SACM1L SACS SALL1 SALL2 SAMD10 SAMD9L SAR1A SASH1 SAT1 SBNO1 SC5D SCAF11 SCAMP1 SCD5 SCFD1 SCN2A SCN3A SCN8A SCN9A SCO2 SCUBE3 SCYL2 SDC2 SELENBP1 SELENOI SELENOT SEMA3A SEMA3B SEMA4B SEMA4D SEMA4G SEMA5A SEMA6D SERAC1 SERINC1 SERINC3 SERP2 SERPINB2 SERPIND1 SERPINF1 SERPING1 SETD2 SETD7 SETX SF3B1 SF3B5 SGCB SGF29 SH3BGRL2 SH3D19 SH3RF1 SHCBP1 SHMT2 SHOC2 SIM2 SINHCAF SIVA1 SKAP2 SKIC3 SLC12A2 SLC12A7 SLC16A4 SLC26A2 SLC27A3 SLC29A4 SLC2A11 SLC30A5 SLC30A6 SLC30A7 SLC30A9 SLC35A3 SLC35A5 SLC35F3 SLC35F5 SLC38A5 SLC39A10 SLC39A6 SLC43A1 SLC43A3 SLC4A4 SLC7A11 SLC7A14 SLC7A7 SLC8A1 SLC9A7 SLITRK1 SLMAP SLTM SLX9 SMAD2 SMAD5 SMARCA1 SMARCA2 SMARCA5 SMC2 SMG1 SMO SMPD2 SNAI1 SNCB SNCG SNRK SNRPN SNTA1 SNX18 SNX2 SNX25 SNX8 SOCS1 SOCS3 SOCS4 SOS1 SOS2 SP3 SPAG9 SPATC1L SPCS3 SPDL1 SPINT1 SPOCK1 SPON2 SPPL2A SPTLC2 SREBF1 SRPK1 SRSF10 SRSF11 SRSF6 SRSF8 SS18 SSBP4 SSTR1 SSX1 SSX2 ST3GAL3 ST3GAL4 ST6GALNAC5 ST8SIA2 STAG1 STAMBPL1 STAP2 STARD4 STARD5 STAT1 STC2 STK3 STRN3 STS STT3B STXBP2 STXBP3 STXBP5 STYX SUCLA2 SUCO SULF1 SULF2 SUMO1 SUPT16H SYAP1 SYNC SYNCRIP SYNE1 SYNGR3 SYNJ1 SYNM TACC1 TAF1 TAF13 TAF9B TAOK1 TARBP1 TARDBP TASOR2 TAX1BP1 TBC1D10A TBC1D23 TBL3 TBXAS1 TCEA2 TCEA3 TCEAL4 TCEANC2 TCF7 TEAD1 TEAD2 TEK TENT2 TENT4B TENT5A TENT5B TERT TFAP2A TFAP4 TFPI2 TFRC THAP12 THAP7 THEMIS2 THOC2 THOC6 THRA THUMPD1 TIA1 TIAM1 TICAM2 TIMM50 TIMP4 TIPRL TJP1 TLE3 TLK1 TM2D2 TM4SF1 TM6SF1 TM7SF2 TM9SF3 TMCO1 TMED10 TMED7 TMEM101 TMEM106B TMEM117 TMEM119 TMEM131 TMEM167B TMEM176A TMEM176B TMEM181 TMEM245 TMEM25 TMEM263 TMEM47 TMEM50B TMEM87A TMOD3 TMT1A TMUB1 TMX3 TNFRSF10A TNFRSF10D TNFRSF11B TNFRSF19 TNFRSF1B TNFSF12-TNFSF13 TNFSF13 TNKS2 TNNC1 TNPO1 TNRC6A TNRC6B TOMM20 TOMM70 TOP2A TOP2B TOPBP1 TOPORS TOR1AIP1 TP53I11 TP53INP2 TPM1 TRA2A TRAK2 TRAM1 TRAPPC6B TRAPPC8 TRHDE TRIB3 TRIM2 TRIM22 TRIM23 TRIM47 TRIP12 TRPC4 TRPM7 TSC22D2 TSLIG3A TSPAN15 TTC14 TTC21B TTC3 TTYH2 TUBB2B TULP4 TUSC1 TUSC3 TUT7 TXNIP UAP1 UBA5 UBE2N UBL3 UBQLN1 UBR1 UBR2 UBR3 UBR5 UBXN11 UBXN4 UBXN7 UBXN8 UCP2 UEVLD UFM1 UGDH UGGT2 UGP2 UHMK1 UHRF2 UNC5B UPF2 UPF3A UPP1 USE1 USP14 USP18 USP24 USP33 USP34 USP48 USP53 USP8 USP9X UTP14C UTRN VAMP7 VAMP8 VANGL2 VASH1 VCAM1 VCAN VCPIP1 VEZT VGF VLDLR VMP1 VPS13A VPS13B VPS13C VPS28 VPS35 VPS45 VPS4B VPS8 VSTM4 VTA1 VWA5A WAC WAPL WDFY1 WDR13 WDR18 WDR26 WDR3 WDR44 WDR47 WDR7 WDR75 WFDC1 WNK1 WNT5A WRN WWP1 XPO1 XPOT XPR1 XRN1 YAP1 YIPF5 YIPF6 YME1L1 YPEL5 YTHDF3 ZC3H11A ZDHHC17 ZDHHC20 ZFC3H1 ZFR ZFX ZFYVE19 ZKSCAN1 ZKSCAN8 ZMAT3 ZMAT5 ZMPSTE24 ZMYM2 ZNF106 ZNF160 ZNF185 ZNF189 ZNF224 ZNF226 ZNF23 ZNF281 ZNF322 ZNF358 ZNF37A ZNF395 ZNF469 ZNF496 ZNF521 ZNF581 ZNF583 ZNF605 ZNF638 ZNF655 ZNF664 ZNF672 ZNF703 ZNG1A ZNG1E ZRANB2 ZSCAN18 ZWILCH ZYG11B
Column: supp_gkt1351_nar-02408-x-2013-File010.xls-hTERTpd100vsMRC5_expression-Unnamed_5
Caption: Supplementary Data

Genes (183): ABAT ACTC1 ADAMTS7 ADAMTSL4 ADH1C AKAP12 ANKRD1 ANO1 ANPEP APOBEC3B AREG ARHGAP23 AURKB BAMBI BEX1 BIRC3 BUB1 C3 C7 CACNG4 CAPG CDC25C CDCA7 CDKN2A CDKN3 CEMIP CENPH CHRNA1 CLDN1 CNIH3 CREG1 CRYAB CXCL16 CXCL8 CYP2U1 DAB2IP DEPDC1 DEPP1 DKK1 DMPK DNALI1 EEF1A2 EFHD1 ELAPOR2 ENOSF1 ERBB3 EVL F10 FABP5 FAR2 FGL2 FHOD3 FLRT2 FMO3 GABRE GALNT15 GEM GFPT2 GGT1 GGTLC2 GJA5 GLRX GLS GPRC5B GPSM2 GPX7 GRIK2 H2AC6 H2AC7 H2BC21 H3C4 HCN2 HERC6 HMGA2 HSD17B6 ICAM1 IFITM1 IL1B IRAG1 ITGA2 ITGA8 KCNN2 KCTD12 KRT14 KRT17 KRT34 L1CAM LGMN LHX9 LIMS2 LMOD1 LPXN LRP4 LSAMP LY6E MAGEE1 MAN1A1 MBP MCM2 MCM5 MME MX1 MXRA5 MYOCD NAV2 NGF NPTX1 NRXN3 NTN4 NTRK2 OAS3 OR2W3 PARP12 PCDH10 PCDHB2 PCDHGA12 PCDHGB7 PCLAF PDGFC PKIB PODN POSTN PPCS PPM1H PRDM1 PRKG2 PRUNE2 PTGER2 PTN PTPRZ1 PTTG1 RAB38 RASSF2 RBL1 RDH10 RECK RGCC RNASEH2A ROR1 RPS6KA2 SCN1B SECTM1 SEMA6B SERPINF1 SERPING1 SH2D4A SINHCAF SLC1A4 SLC6A15 SNCA SOX9 SPATA18 SPON2 SSX1 SSX2 STC1 SULF1 TCF7 TFAP2A TFPI2 TM6SF1 TMEM119 TMEM130 TMEM47 TNFRSF11B TNFRSF19 TNFRSF21 TNNT2 TP53I11 TP53INP2 TPCN1 TPD52L1 TRIM55 TRIM58 TRO TSPYL5 UHRF1 USP53 WDR76 WFDC1 ZNF185 ZNF521 ZNF804A
Column: supp_gkt1351_nar-02408-x-2013-File010.xls-TSRpd100vshTERT100_expression-Unnamed_5
Caption: Supplementary Data

Paper: PMC3973294
